Paper: PMC13796549
Gene lists read by software from the paper's tables and supplementary files (Rummagene). Names were converted to human gene symbols, whatever the organism studied; row order is not kept.

Column: 12032_2026_3537_MOESM1_ESM.docx-1-Gene
Genes (39): CTLA4, CD244, NRP1, PDCD1, CD28, TNFSF14, BTLA, CD274, CD27, TNFSF9, CD48, CD40, CD40LG, TNFRSF8, CD80, CD160, CD86, TMIGD2, CD276, PDCD1LG2, CD200R1, IDO1, TNFRSF4, TIGIT, TNFSF4, CD200, TNFRSF18, TNFSF18, CD70, VTCN1, LAIR1, LGALS9, ICOS, TNFRSF14, LAG3, CD44, TNFRSF9, HAVCR2, ADORA2A
